Paper: PMC11424335
Gene lists read by software from the paper's tables and supplementary files (Rummagene). Names were converted to human gene symbols, whatever the organism studied; row order is not kept.

Column: EHF2-11-2510.nxml-Table_2-Gene_name
Genes (23): TSC22D3, MPP7, RTN4, CUL4A, LPAR6, PLA2G2A, PLD3, TACC1, COMT, LGALS8, FHL1, MRPL20, WASHC4, KCTD20, CRYAB, ASS1, IGLL5, SDF4, SAP18, CTSB, ACTR2, NBN, SORBS1

Column: EHF2-11-2510.nxml-Table_3-Gene_name
Genes (16): KHDRBS1, UBE2V2, SELENBP1, TTC3, ADAMTS9, NDUFB5, KPNA1, MRPL20, C3, PTGDS, TACC1, RPS27A, LAP3, RPL4, B2M, FTH1

Column: EHF2-11-2510.nxml-Table_4-Gene_name
Genes (18): KMT2E, ATP5F1A, RPS27A, TMOD1, MAPK3, CUL4A, USP22, ANXA6, RTN4, COMT, TACC1, LGALS8, LPP, EPB41L1, WASHC4, MPP7, PITPNB, LPAR6
